Paper: PMC12008508 (part 2 of 3)
Gene lists read by software from the paper's tables and supplementary files (Rummagene). Names were converted to human gene symbols, whatever the organism studied; row order is not kept.

Column: bi-15-30510-s003.xlsx-GSE69223_LA-Unnamed_24
Genes (12): SPINT1, AKR1C1, DNAH1, ARHGAP27, SALL3, SCNN1A, MUC12, FGD2, L1CAM, SOX10, SPG7, UCKL1

Column: bi-15-30510-s003.xlsx-GSE35988_LOCAL-Unnamed_15
Genes (268): HLA-DQA1, MMP10, MEOX2, CEP55, C2orf72, ACSL5, GMDS, BUB1, MMP1, FCGR3B, H2AC17, RPGRIP1, SMIM22, MIPEP, KCNH8, PBK, TNNC1, FAM3D, MYF6, RAB3C, FAP, NCAPG, TMEM45B, ADAMDEC1, IL6, C1QTNF3, CD163, TPO, ARHGAP28, GPR160, SMPX, SPP1, DLGAP5, TARP, RGS16, MYL10, GDPD1, IGDCC4, PTPRT, HMMR, TNNT1, INHBA, SAMD5, MEOX1, AKR1B10, SKA3, CACNA1D, TOX3, MICAL2, SIM2, ADTRP, RPL23, CAPN9, CCL19, LAMP5, SHISA3, NOX4, APOC1, GREM1, PKIB, LYZ, KLB, ZP3, ADH1A, COL2A1, RELN, NCF2, SLIT1, CCL18, STMN2, DAPK1, BIRC5, TRPM4, MMP12, RAB17, MMP26, CXCL3, CCL3L3, MYL4, PLPPR4, CHRM2, SRARP, CHI3L2, IFNAR2, SLC38A11, HLA-DQB1, PIMREG, ROPN1B, CCL3, CXCL10, VSTM2L, APOF, MLIP, F5, CCL13, ARPP21, ONECUT2, KALRN, SEMG2, TXLNB, ADPRHL1, ARHGEF26, MB, CA3, THBS4, YPEL1, CXCL14, FCGR3A, CRLF1, NEFL, TSPAN19, TNNT3, ROPN1, SELE, ZNF585A, SFRP4, DLX2, HPN, TBX15, TSPAN13, SPC25, ELL3, GJB1, HCAR1, SMPDL3B, MYRIP, SLCO1A2, LOX, ERP27, FABP5, SPINK1, PTGFR, AMACR, CTHRC1, GAL, VIP, CLDN8, FNDC1, GSC, ASPN, SFTPA1, UBD, HLA-DMB, CCL4, PDE4DIP, EPHA10, NOL4, SLN, TGM3, SERPINA3, MMP7, SDK1, HLA-DQA2, MYO6, TTN, MAP2K6, CASP8, IGFN1, FOXL2, PPAT, ENPP3, COXFA4L3, UAP1, PLA1A, CPNE7, PI16, ICOS, SCAND3, TMEM130, C3, GOLM1, CXCL11, GDF15, AQP9, PRKACB, CHI3L1, MS4A8, CHIT1, BPIFB1, RNF157, PNMA2, MCCC2, MYBPH, PDLIM5, MSR1, HOXA10, SYT4, RAB39B, CDKN3, METTL21C, OR51E2, BICD1, COL10A1, TREM2, SLC51A, CENPF, GJB2, TWIST1, TOP2A, RIMKLA, GPR34, TRIB1, CSF3, CCL8, GCNT1, COMP, PHOSPHO2-KLHL23, SIGLEC1, APOE, ERG, FNIP2, CCDC78, RFX3, NEB, TMSB15A, FFAR2, SDS, MNX1, PLEKHS1, MMP3, S100A8, AGR2, BCAT1, AGBL1, CSRP3, ABCC4, F13A1, ATP8A2, AGR3, HLA-DRB5, CHRM3, FGL1, NETO2, ACSM1, LMOD2, BEND4, MYC, MYL2, POPDC3, CXCL9, ABRA, MCOLN2, PPDPFL, FMO5, NRCAM, NUSAP1, LUZP2, FOLH1, DNAH5, PLEK, ITGBL1, MMP9, PLA2G7, GLYATL1, CDK1, BCL2A1, CD163L1, PCSK6, THRB, XIRP2, CGREF1, FOXD1, PGC, LHX6, TFF3, MYL1, NRAP, REPS2

Column: bi-15-30510-s003.xlsx-GSE35988_LOCAL-Unnamed_17
Genes (404): CAV1, STAC2, DST, CSPG4, CRYGD, INSYN1, SLC45A3, NBL1, PNCK, KRT33A, ZDHHC14, DRC11, SPINK5, ITGA5, SLC8A2, MYOF, SMIM10L2B, IP6K3, SPMIP5, RBFOX3, FNDC4, SNX31, SECTM1, CPAMD8, GNAZ, ZNF827, TP63, KIAA1210, ACSF2, VAV3, KRT23, POTEC, GRP, GNAO1, HHIPL2, GPR161, TRIM29, CPLX3, CNN1, ADAD2, PCP4L1, CAPN6, SGCA, ATP6V0A4, PDK4, DUOXA1, HOXD10, CHST2, SNAI2, DUOX2, PGAP4, WIF1, PTPRZ1, IL22RA1, PHLDA2, WFDC2, CLMB, ABCC6, SPMIP6, KCNS1, CX3CL1, NRG2, BDNF, CALCA, TAMALIN, ADIRF, TNS4, PTGIS, MSMO1, SHISA9, FBXO17, ALOX15B, KRT13, SEMA5A, DUOX1, ATP1A2, TRPV4, L3MBTL4, OCA2, ACOT11, EPHB1, PON3, ANPEP, PPP1R14C, FAXDC2, GSTP1, LSAMP, SERPINB5, CHRNA7, B3GNT9, HSPB1, SLC4A11, ASPNAT, HOXD13, SP8, SOX2, DES, VEGFA, PGCKA1, LYLDT1, TMEM139, DLK2, LGR6, TSPAN2, ATP2B4, ABCC3, ORM2, FAM124A, ARHGAP20, CSTA, UBXN10, GRID1, CITED4, KRT222, ACE, ID4, P3H2, CA14, EFNB3, MPP2, ID1, LY6K, OLFML2A, PCP4, DNER, DPYSL5, RGS12, PCDH7, IZUMO2, ITIH5, EVPLL, DOCK3, LAMB3, NAV2, KRT5, ASXL3, CPNE6, CYP4B1, CPA6, KRT17, NPPC, MEIS2, EBP, ATCAY, SCN2B, NMUR1, CYTL1, NFIC, CHST9, SYNPO2, KCNJ3, GPR87, COL23A1, KLK1, ENPP6, PROM2, CLCA2, RADX, GJA1, RNF128, ETV5, UPK1A, FLRT3, PDE4A, BCL11A, DPYS, MAMLD1, STXBP5L, CYP51A1, SEMA3D, ANGPTL4, GJB5, PTGDS, CYP3A4, CYP3A7, SLC18A2, RAG1, SYT13, ESPNL, TBC1D1, DAPL1, KCNJ15, SH3PXD2A, FOXQ1, IRX5, ADGRA2, KIAA0319, S100A2, RHBDL3, INAVA, AKAP19, PGM5, SLC5A8, RSPH14, S100A14, VSNL1, WNT3A, GABRE, SGCG, HSPB8, MYH11, LIX1, EPAS1, SOX21, FAT2, MSMB, PNMA1, POTEG, ADRA2B, RECQL4, REEP2, KRT14, ROR2, CPM, MYL9, TENM2, CSRP1, ST6GALNAC2, AQP5, TMEM61, ACTG2, PRDM8, MALL, PLCH2, PCDH9, LRP4, THSD4, TMEM213, LMAN1L, ASCL2, CAVIN1, RBPMS2, RHBDL2, COL7A1, NINL, FAM110C, ACOX2, TNS1, CDKN1C, KRT15, FGFR2, ZBTB20, JAKMIP1, NTF4, EFS, NDRG1, SMIM10L2A, TMEM158, PPARGC1A, GRIK3, CLXN, PYGM, TGM1, PDE11A, KCNB1, PEG10, SULT2B1, CDHR1, MME, ANGPT1, KCNH2, CDH22, CDH4, MYLK, NOS1, CHP2, ARK2C, COL4A6, EDN3, SLC52A1, ERVV-1, AOC3, AJUBA, FHDC1, ACSBG1, SVOPL, SLC24A3, SCUBE2, S1PR5, PARM1, ANO4, PCYT1B, HOXD9, SERPINB11, SYNM, PPP1R1A, HSPA4L, STAC, RBFOX1, POTEB3, EBF4, FOXA2, IRAG1, FGFBP1, SAMD14, ERC2, PLCD4, DEFB1, TFCP2L1, MCC, CAVIN2, AHNAK2, FADS1, BNIPL, CCK, RLN1, ADRA2C, FZD10, POPDC2, GALNT14, ROBO3, C12orf75, CCDC85A, CAPNS2, STOX2, DMKN, PHYHIPL, SLC2A4, KRT16, NEFH, KCTD8, VGLL3, FAM43A, SV2B, C3orf70, ACTC1, PTCHD1, ADGRL3, KRT24, TMEM35A, SMOC1, CIB2, TBXA2R, SHISAL1, FAT3, KANK4, TPM1, FLNA, CDH18, FRMD6, EPHA5, SCGB2A1, TGFB3, GRM8, TMT1A, CCDC178, TPM2, AOX1, GPER1, GATA3, KRT19, IFFO2, MCF2, PAK1IP1, SLC14A1, UBE2QL1, GLIS1, HS3ST3A1, TPRG1, NIPAL3, CRIP3, ZNF750, KLK10, GSTM3, SLC16A5, NTN1, NLGN1, WNT6, NTN4, IGSF1, KCNC1, CYP4Z1, SCGB3A1, NRG1, ACP3, ZNF185, CCDC8, ERLN, HOXD11, KLHL29, GALNT17, DSC3, OLFM4, DNAH11, FLNC, C8orf88, PROK1, CARTPT, SLC2A5, COL18A1, NKX6-2, LDB3, NTNG2, ZNF385B, TENT5B, FADS2, CD177, SACK1B, NRXN1, COL17A1, CLIC6, RASSF10, CCDC74B, CYP3A5

Column: bi-15-30510-s003.xlsx-GSE35988_LOCAL-Unnamed_22
Genes (6): TNNT3, CA3, PI16, S100A8, MYL2, TNNC1

Column: bi-15-30510-s003.xlsx-GSE3325_MET-Venn_diagram_data
Genes (101): H2AJ, ATP2C1, FBP1, BTD, FAM174B, BEND4, UGDH, ELOVL7, LRRN1, CREB3L4, COMP, BMPR1B, ACSM3, SLC39A6, FUCA1, DHRS7, WWC1, TMEM87B, KLK3, NKX3-1, SMIM14, SRD5A3, TRPM8, SCD, ANKRD22, ENTPD5, NPY, DSC2, G3BP2, KLK4, SLC30A4, GLO1, TMED2, PCCB, AQP11, GSTZ1, ALDH1A3, MMP7, PDLIM5, CXCL11, TACSTD2, SPDEF, ADRB2, KCNN2, ABCC4, SERINC5, ZBTB42, SEC14L2, OAS2, SC5D, ZNF350, C1orf116, SLC45A3, AGA, FOSB, DHDH, ADAM10, TM9SF3, C9orf152, SOAT1, OLA1, SLC4A4, STEAP1, TMEM135, STEAP2, DDAH1, DPP4, DEGS1, NCAPD3, LUZP2, ACSL3, FEV, SAMD13, ENDOD1, CYP39A1, PMEPA1, ENPP5, LCP1, CDH1, PLA1A, TMEM87A, RDH11, CDC50B, LYZ, HOXB13, SLC12A2, ILDR1, PLA2G2A, COLEC12, AGR2, TMEFF2, DNASE2B, SLC44A4, TSPAN1, SAMD5, SLC9A2, IDH1, SLC26A2, TMPRSS2, STEAP4, EMB

Column: bi-15-30510-s003.xlsx-GSE3325_MET-Unnamed_30
Genes (273): TRAF5, HOXD4, IDS, WDR90, COL27A1, DOC2A, CAPN12, TRIM3, DNM1, PLXNA2, SRRM2, DBF4B, ADAMTSL5, SLC25A28, PLEKHH2, SLC4A11, LSMEM1, IGFBP5, BEST1, RARG, MAPK15, EPOR, PHF19, CHST15, SYNGAP1, WDR27, KLHL17, L1CAM, METTL17, CRMP1, ADAMTS10, VWCE, HBB, DIPK2B, NRXN3, RSKR, STX1A, CCDC88A, SLC22A17, HOXB3, HIGD1B, GDPD3, AGPAT4, MICALL2, DNAH1, EZH1, KCNIP2, PPP1R12C, RHBDF1, MAST2, PHLDB1, PRSS2, GPR162, CHRD, NDRG4, MAPK7, BEX1, POGZ, AVIL, ENG, SLCO4A1, ARHGEF2, ARHGAP27, PLIN5, CEL, DUSP15, BMP1, KIAA1614, XRCC3, CPLX1, ARHGAP33, AP1G2, TBC1D2B, STK36, PPP1R3E, GLDN, SOX18, EXD3, ROBO4, ITIH4, HCN3, RTEL1, CDK10, FGFR4, GJC1, LRP4, KNTC1, ZFC3H1, CCDC14, COL1A1, STAG3, ATOH8, S100A8, ADGRB1, TMEM255B, SV2A, NOD1, ARL10, FABP4, ESAM, BRICD5, PIDD1, CPT1C, FADS3, MXD3, MPP3, CCN4, SBF1, TNFRSF25, HOXB2, FLT4, RNF152, CCDC82, SPAG8, CFAP91, ABO, GPR17, SEC61A2, MAP1A, DENND4B, NUMBL, STAC2, SCNN1A, CCDC93, CDKN1C, YJEFN3, FGFR1, NPPA, USP2, GTPBP2, LTB4R2, NAV2, CXCL17, MYO15B, PRSS50, SLFN13, STAB1, ULK1, EME2, STOX2, ASXL1, SEC31B, CORO7, ATP2A3, KCNIP3, HDAC6, CPAP, FHL5, KIFC2, IER5L, OSBPL3, DLL1, RBMS2, FGD2, RGL3, DLC1, SPRR3, PITPNM2, BRSK1, NAV1, DOCK6, ATAD3B, FLCN, COXFA4L2, USHBP1, ANKRD36, UBXN11, AKAP12, ZNF711, SCNN1D, MYL3, CACNB1, PIP5KL1, CCL23, KIRREL1, TNIK, ACAP3, VEGFA, ZNF224, INTS3, DDX11, TOX2, MTSS2, DDIT4, SLC2A9, SAMD14, LPCAT4, SHANK3, KIAA0513, FHIP2B, SOX13, BCL6, TPCN1, TTC21A, RBP1, ERRFI1, FBF1, MAPK8IP3, ARHGEF40, LMO3, PLEKHG3, SLC25A29, CLDN15, DNHD1, SLC6A6, BEGAIN, ANKRD36B, SFI1, ENO3, ICA1L, TNXB, SRRM3, LYVE1, TTC14, LRRC32, MZF1, POMC, B4GALNT1, GALNT15, S100A9, NPTX2, NADSYN1, GGA2, RBM38, DONSON, GPR173, BTNL9, SEMA6D, LRRC4B, NLRP1, RPS6KL1, CDHR1, SCNN1G, TENT4A, PGF, FYN, LPIN3, ANO9, NFASC, CDH24, ANKRD13D, ENO2, SCNN1B, PACS2, BEND5, PIEZO2, PMFBP1, NPIPA1, CLPS, LUC7L3, ACKR3, EGFL7, TUB, ADGRB2, HMCN2, SLC12A4, CDC25B, MAP1B, SEMA3B, MST1R, ADAMTS2, IL33R, PNMT, MUC4, MIB2, SPPL2B, ACHE, KCTD17, DPYSL3, GSDMB, RBM33, TJAP1, PRDM8

Column: bi-15-30510-s003.xlsx-GSE70769_BR-Unnamed_15
Genes (229): NUCB2, CMTM8, SLC41A1, ECHDC3, PRR4, ADH1C, SPATC1L, TENM1, MCCC2, TESK1, BANK1, SSH3, NDUFA6, BMP6, VEGFB, GLO1, CASZ1, BIK, MUC1, KDELR3, APOE, PCDHB2, TNFAIP8, GALT, MAP6D1, SERHL2, ALDH3B2, SLC10A7, RTN4, SLC22A23, GALNT12, ANPEP, PLPP1, BASP1, KLK12, EPHX1, IRF6, COL1A2, GBA2, BAMBI, CEP15, DCTN3, TMEM132A, H4C8, PGC, GNAS, MAP1B, COLEC12, IGFLR1, VCP, ATP5F1E, COL5A2, AZGP1, ADH1A, TOM1L2, MDK, UNC5A, SOHLH2, APOC1, UCP2, MIMS2, GALNT16, MEX3B, HLA-DRB1, ZDHHC11, DIO2, UNC13B, HSPA2, MFAP4, MACIR, SCP2, ABCC5, CYP1B1, MELK, MAFB, ALCAM, CEBPA, COL18A1, FLCN, NAT1, SREBF1, ENPP3, FAM162A, ZNF827, SNCA, ZNF350, EDARADD, MAPK4, DNASE2B, ELFN2, CTSK, ABCC11, EXOSC3, SPESP1, BTG3, CPNE3, DPEP3, CD24, ERO1B, ENTREP1, RAD51B, SERPINA3, ELOVL5, SHROOM3, BGN, DDHD1, CTSZ, CLTA, SORD, COMP, THBS4, GNMT, RELN, ADHFE1, RAB22A, COL3A1, SFRP2, LRG1, COL5A1, STX16, RNF144B, RPS7, ATOSB, GPNMB, SCUBE2, FAM3B, LYPLA1, ZDHHC14, PIP4K2A, ITGB5, MON1B, PTPN1, SULF1, BCAP29, C1QTNF5, THBS2, INHBB, PMEPA1, COL1A1, ECI2, FAM117B, TM7SF2, CYP4X1, SYCE1L, PTPRF, EAF2, AURKA, EFHD1, ZNF577, IDH1, ADD3, MAPK13, NR3C2, PLAAT4, ALOX15B, CCNO, RENBP, SLC26A3, COL8A1, SNX8, CHL1, ERVMER34-1, SALL4, SEMA4G, PTK7, NTNG1, TIMP2, SLC25A22, SULT2B1, TOB2, HOPX, CADM2, TC2N, SPAG6, SFRP4, KLK15, MGST1, PLEKHS1, HSD17B6, AMACR, ASRGL1, IGSF21, LRRC26, FABP5, CDC42, RSRC2, AQP11, AIDA, CCDC86, POLB, DEGS1, ACACA, ELF5, BEND3, RAE1, HOXA10, RPP25L, PDGFRB, HERC3, RHOU, AEBP1, LINGO4, CBR3, MAN1C1, TRIB2, MUCL1, SIGMAR1, NLRP2, ANO3, CDC20, CHURC1, ZMIZ1, CCDC169, TGFB3, COL10A1, RBIS, KLK11, BCL6, STC2, GCHFR, COL20A1, ZNF518B, COL4A1, TGM2, VKORC1L1, AK5, RASL11B, MMP11, CTHRC1

Column: bi-15-30510-s003.xlsx-GSE70769_BR-Unnamed_17
Genes (201): ASNS, SLC38A11, CRYL1, PIP, TRAPPC2L, ABLIM1, LYRM1, MCOLN2, ALDH1L1, ISG15, RNASE4, SCGN, CD38, EEF1A1, ELK1, RAB27A, NELL2, GNG4, REPS2, RLN2, DPYSL4, PAGE4, LDOC1, CPE, TFF3, HBEGF, SRARP, HLA-DRB5, TP53INP1, PSAT1, TMEM98, SH3BGRL2, KHDRBS3, IL20RA, APH1B, EBPL, PRKD1, BEX2, PPP1R1B, NPY, OR51E1, RGS17, NEDD4L, TMC5, SNAP91, TKT, ACSL5, GHR, RHOBTB3, PRDX4, MT1M, SPON2, VSIG2, ISG20, SEC11C, ADIRF, SEL1L3, COXFA4L3, WASF3, NETO2, MAPKAPK3, MIPEP, PTGDS, CRYM, EIF4A1, AGR2, PSMB8, GCNT1, RNF150, NQO1, CKMT1B, PI15, APOF, SEMA6A, ACSM3, LCP1, RAMP1, HLA-A, GABRB3, ADGRG2, APRT, MT1F, DDC, AGTR1, CHN1, ZNF385B, PPM1E, TSPAN3, OLFM4, SH3GL2, SMPDL3B, ATL1, SPOCK1, TXNRD2, BCAS1, HGD, CHRM3, AKAP7, MT2A, PAFAH1B3, FAM3D, HFE, SPINK1, MTIF3, MT1G, AGR3, HLA-B, FFAR2, PRAC2, PEBP4, FOSB, SAT2, ST6GALNAC1, DENND4C, ANXA3, SPAG16, RASD1, EXOC6, EEF1A2, NCAPD3, PCK2, GOLGB1, HLA-F, ANG, F2RL1, SERPINB6, IL1RAPL1, MFSD6, FEV, TBCD, ARG2, SYT17, CENPN, PTPRN2, GMPR, PLA2G4C, CKMT1A, PFN2, AGL, DIPK1A, RNLS, SLC7A1, GDF15, MT1X, MS4A8, PLGRKT, DNAJC12, HSBP1, PARP8, MT1E, TRIM2, MME, RPL13, POLR1D, AGA, CHMP5, TESC, PRAC1, TMEM256, HDDC3, TMEFF2, TSPAN6, COCH, MFSD11, DLX1, TMEM121B, AK3, GSTO1, TARP, CRISPLD1, NEU1, FECH, MPDU1, HCAR1, NCALD, CEACAM1, CALML4, CHDH, WNK4, NUDT11, TGM3, CUX2, NDFIP2, OVGP1, F5, MT1H, LCN2, OR51E2, TMEM178A, RLN1, DBNDD1, PLA2G2A, CAMK1, NEFH, CYFIP2, TFF1, MT1A, CHMP1A, TLCD3A, MYBPC1, PCMTD2

Column: bi-15-30510-s003.xlsx-GSE70769_BR-Venn_diagram_data
Genes (45): ST6GALNAC1, MIPEP, AGA, FEV, PTPRN2, OR51E2, TMC5, GCNT1, SPON2, PRDX4, AGR3, F5, TMEM256, MS4A8, FAM3D, TGM3, GDF15, TFF3, SPOCK1, ACSM3, PLA2G2A, PPP1R1B, SEL1L3, PPM1E, NPY, REPS2, F2RL1, APOF, OR51E1, PAFAH1B3, DLX1, FFAR2, AGR2, DBNDD1, LCP1, PRAC2, GABRB3, SMPDL3B, SEC11C, NETO2, COXFA4L3, PRAC1, TMEFF2, FOSB, NCAPD3

Column: bi-15-30510-s003.xlsx-GSE70769_BR-Unnamed_22
Genes (19): MAP1B, BCL6, COL5A2, SALL4, COL5A1, TGFB3, MFAP4, TIMP2, GBA2, COL1A1, FLCN, STX16, ADHFE1, ADD3, AEBP1, EFHD1, COL18A1, TRIB2, PDGFRB

Column: bi-15-30510-s003.xlsx-TCGA-down
Genes (1715): DACT3, SOBP, FGF10, ZNF711, ADM5, PON3, MECOM, HOXD4, ISYNA1, PLXNB1, RASD2, ABTB1, SHE, RHOT2, SLIT2, NT5DC2, GJB5, NID1, NOD1, SPON1, ADRA2C, ST3GAL5, ATOH8, BTNL9, DNAAF9, PDLIM4, SGSM2, CCDC136, STAT6, CDHR1, CEBPB, SCHIP1, GSTM2, SUPT7L, CFAP70, CAPN6, TAGLN, RARG, MASP1, SERPINB11, PDGFRB, AXL, GFPT2, GBP1, KRT16, SPPL2B, SMARCD3, HAND2, SLC23A3, SERPINB9, S100A16, WSB1, EVC2, LAT, NKTR, AMPD2, C1orf162, MST1R, C1S, INPP1, TBC1D2B, TGFB1I1, TINAGL1, COXFA4L2, LTBP4, PCOLCE, SH3BP1, MYH3, ECHDC2, CBX7, PRDM8, OLFML2A, FBXL7, LY6D, CXCL2, DUOXA1, POU5F1, GPX2, MMP2, NLRP1, IGFBP4, THOC1, RUSC2, TRIM22, CCDC66, ATP2B4, TRAF1, INPPL1, C3orf18, IFI16, SCML1, MMP17, ECM1, CPT1C, GNG11, CEBPD, FOXF1, ZZEF1, PGM5, SEMG1, RIPOR2, PIEZO2, NOTCH4, WNT2, SGK2, SPATA18, AEBP1, MAP3K6, HDAC10, PGF, RARRES2, CLASRP, ZFC3H1, SLC47A1, LRP4, PI16, L3MBTL4, ADCY5, SYNPO, PLCD3, CHKB, CNN2, PRELP, NCS1, SIK1, GTF2IRD2B, NDST2, CTRB1, NRG2, KRT15, UBA7, LDLRAD2, LGALS7B, KAT2A, COL5A1, STING1, STK11IP, SMAD3, NACAD, CFAP91, PLA2G4B, AUTS2, CA4, COL5A2, SPATA6, CATSPERH, KCNJ8, PAXBP1, SPARCL1, RSPO3, FHOD1, PIDD1, ANKZF1, ASIC3, IFI27L2, PLEKHG2, RNF217, ROBO4, ZNF224, SPAG9, AFAP1L2, COL18A1, GPR153, HSF4, AKAP8L, INPP5E, STX1A, CEL, STK33, KLHDC1, ROBO3, REV3L, A1BG, MRGPRF, CD200, SLC25A34, ZNF208, FAM107A, EFHD1, CCDC200, DUOX1, CLDN5, TPM2, CDH23, GPRASP1, C1QTNF12, IGHMBP2, NOVA1, RAB7B, COL4A4, RAB31, FAIM2, PRRT2, ARRDC2, EPS8, DKK3, CDK18, KCNIP2, KLHL3, PER1, ARHGEF17, OVCH2, PILRB, CTC1, ANGPT1, RBMS1, ITGA7, RDH5, CAPN10, BMP4, DMPK, EFS, ME3, TENT4A, TRIM45, ID3, ITGA1, SOX18, EVA1C, ANKRD35, ZNF540, NSMF, CNTNAP1, ASCL2, TLE2, CLPS, CAPN8, MYL2, CCL23, L3MBTL1, ZNF333, BTBD19, CYBA, ZCCHC24, COL6A3, DNM1, ZNF783, NLRC5, MBOAT1, CCN4, TRO, MYOF, WSCD2, CUL9, SGK1, ARFGAP1, ZNF154, SMIM10, PIGL, GJA1, SLC4A11, CCDC69, KLF2, TRMU, MAP3K8, EDN3, SLX1B, LPCAT4, MYOT, ADAMTS8, SORBS1, MFGE8, NOTCH1, CNTFR, ADRA1A, ANKRD13D, MAP1A, SNAI2, ADCY3, IL33R, PHF11, POMC, HSD11B1, NCKAP5L, GGA2, SCARA3, TMEM100, GPRC5B, MUTYH, GYPC, ASXL1, CYGB, MYL3, APBB3, CWC25, CDH19, LYVE1, ARHGAP27, L1CAM, CRISPLD2, CTTNBP2, NFASC, PLA2G2C, RAB40A, TAF1C, SNAP25, TRABD2B, LIMS2, MT-ATP8, ACHE, CNRIP1, FEZ1, TWIST2, INSYN1, MAMDC4, ADAM28, ITGB3, RGS9, TIMP3, PDE1C, CRABP2, MPP2, TMEM91, LTB4R, MZF1, SAP25, TIMP2, RGMA, CCL14, FAXDC2, PGR, RASIP1, TYK2, SCN7A, PRRT1, ANO4, HDAC6, INPP5B, SGCA, LAMA2, UPK3BL1, LSMEM1, FAM156B, C1QTNF4, TSPAN18, STOX2, PRDM11, NYNRIN, CCNI2, SERTM2, MSS51, UCHL1, CLHC1, COL7A1, INTS3, PPP1R12B, KIAA1755, ACAD11, ACTG2, SBF1, SEC31B, ROR2, GRK5, DLEC1, KCNQ4, GRIA3, TNS4, MUC20, S100A14, NPR2, ISL2, COL6A2, CPEB1, NBL1, RAD52, FLCN, FST, ACKR3, LMTK1, VILL, DPH7, SMOC1, SLC25A29, JMJD7-PLA2G4B, MPZ, SLC25A28, GOLGA6L9, ACOX2, KDM5D, PLK3, ANXA2, CYB5R2, ERN2, TP63, TLDC2, CPNE5, SLC43A3, TNNC1, HIGD1B, NKD2, CPAMD8, FBXL2, ADAMTSL4, ZNF655, MYO15B, ITGA3, CORO6, MUC12, ZGLP1, ALKAL2, ISL1, QSOX1, ARHGEF4, RAB34, LPIN1, PRDM5, TNNT2, DTNA, KCNMB1, UPP1, ANKRD10, SHFL, BTAF1, GSTM1, RBFOX3, S1PR3, FBLN5, PRSS2, ABCA7, MPP3, ARAP3, CALML6, HSPB6, ID4, PLPP7, ELF4, SPAG8, TMEM35A, PLEKHG5, CASP1, RND2, EML3, FHL2, ANKRD23, FBXO17, ATG16L2, SLC18A2, SFI1, KLF8, ATAD3B, C12orf75, KHDC4, DLK2, TGFBR3, PIK3R1, ZNF662, CXCL17, MYOCD, FCGR2C, NFKBID, LGALS4, ZEB1, PTGER2, ATP6V1C2, APOBEC3C, ABCC10, MKNK1, GNAZ, ARMCX1, BEX1, TFPI, JPH4, CPNE6, AHNAK2, PMP22, CDK3, BMAL1, FBXO2, COQ10A, LAMA3, CCDC146, SLC6A16, PALLD, NPIPB3, TMLHE, ZNF789, SPG7, SZT2, TUB, SLC2A4, CCDC82, SERPINF1, MEGF6, RARRES1, FSTL3, SLCO2A1, CCNL1, ID1, PPARGC1A, SCNN1D, CAV1, CES1, CHST2, TFCP2L1, ACTA1, NUMBL, ZRANB2, MAST2, PDE5A, MYZAP, COL17A1, CFAP44, PTPRZ1, INTS6L, ZNF10, ARHGAP9, TMEM255B, KIF7, AMT, MMP23B, STAC2, PKDCC, ZNF692, DTX3, MIB2, NEURL1B, INKA1, HOXA2, PEAR1, TMEM176A, LGR6, MAMDC2, FERMT2, SEMA3B, PLIN4, PHLDB1, ZNF266, PDK4, GPC1, CACNB1, GATA3, CAPN12, DDX11, GSTT2B, TF, NLGN2, GBP2, SLC12A4, AJUBA, EDNRB, RPS6KL1, FXYD1, LEAP2, COL5A3, B3GNT9, OSR2, BCL11A, ACACB, POU6F1, TUBG2, HDAC7, CCDC88A, SIN3B, FAM184A, AGPAT4, PPP1R3E, HSPG2, LDB3, AASS, FGFR4, PHC1, TRIP6, DCST2, NPHP3, CCDC3, CLIC6, RNF112, HCN3, COL27A1, PCDH7, KCTD17, ARGLU1, TMEM240, CLK2, ENO3, NPIPA1, LTBP3, ERRFI1, GAS7, CSRP1, EVA1B, ADAMTS4, SLFN12, SRPK3, EDNRA, CLEC2B, IKBKB, VCL, ANAPC4, SULT1A4, DDIT4, CCDC80, B4GALNT1, PLEKHO1, RIN3, PJVK, PTGIS, S100A6, MAL, TDRD10, RIMKLB, PYGM, LENG8, RIPOR3, LIPE, ARID5A, F10, IDS, S100A4, CA14, DGKH, DUSP15, NBPF8, DCHS1, SHANK3, AIFM2, PDLIM1, SCNN1G, INAVA, ATP1A2, MYO9B, NBEAL2, PRRX1, TRPV4, CAVIN3, CHRDL1, MUC4, DPH1, PAMR1, KRT7, GLIS1, SVIL, CDH24, ANKRD36B, DENND2B, MAGED4B, CLIP4, EGFL7, PHLDA3, KLHL17, IRAK3, NAV1, ADD3, DNAH1, NRBP2, AP1G2, APBB1, PACS2, PLPP3, EFNB1, MATCAP1, KRT5, SRSF11, MLXIPL, P3H3, ZC3H12A, MLKL, STARD8, PNMT, ZFP36L2, ARHGAP33, MGP, MICAL3, CERK, PTGDS, GAS1, LURAP1, POGZ, DGKA, SLC14A1, RBMS2, PPP1R12C, DTX4, SPTBN5, ANO1, TSPAN4, GPR162, NT5E, ATP2A3, TMEM86B, STX2, DZIP1, SFRP5, CCDC180, NEXN, SRPX2, EME2, EBF4, IFITM2, MAPK15, FNBP4, MIGA2, GBA2, DPT, IGF1, CAMK2G, CLMB, KIT, HAAO, GPX3, PDGFRA, KANK1, PODN, ZNF700, PENK, LPAR6, NPTX2, ARHGEF15, NPIPA5, RASSF4, ODF2L, ANKRD53, FGF7, HLF, EMILIN3, BDH2, PMFBP1, AKAP12, SNCG, CENPT, KCNH2, WDR91, ACAP3, ADAT2, PLCG1, CLIP3, LYSMD4, GDPD3, TNFRSF25, USP35, IGSF9B, PLLP, HEXD, RHBDF1, IP6K3, SPNS2, IER3, FBXL22, CYP4F12, METTL17, ADAM19, FHIP2B, TPM1, SLC17A9, ZNF516, PNCK, ITGA8, VSTM4, EFEMP1, APOBEC3G, EDA2R, TRIM73, FES, CA3, HPD, UCKL1, ETV4, HSPB7, CABP1, PRSS1, MYH11, KRABD1, CRYGS, TNFAIP2, GPR17, FAM229A, RASGRF2, BTN2A1, PLCE1, MAN2C1, GOLGA8A, RND3, XRCC3, NRG1, C7, TBX2, EPB41L2, FGFR1, PDE2A, LOXL3, COL14A1, ZSWIM8, FAM153A, ESAM, KANK3, STARD9, SNRNP70, TMEM40, CHST15, TCAP, SPART, PHLDB2, SRRM2, WFDC1, TOP3B, HDC, PCP4, RTL5, JAG2, CLK4, YJEFN3, CLIP2, NPPA, SYNM, NRP2, PRSS50, C1QL1, CEP164, ANK2, NEURL4, PGA3, ANKDD1A, SMTN, CCDC178, NISCH, IFFO1, PHYHD1, RBM33, GPR87, JPH2, PCOLCE2, ZNF276, SYNGAP1, RNF166, STUM, GPR173, TRIM47, SLCO4A1, NINL, ST3GAL1, CATSPER2, CLEC3B, CASQ1, RASL12, NPR1, FBF1, RNF39, ZNF439, HOXD13, SULT1A3, ABCC3, ECRG4, TCERG1, ARHGEF25, CYP2E1, EGFL8, HSPA12A, PLXDC1, CPLX1, PRODH, LAYN, N4BP2L1, ZNF334, NTF4, HACD1, ALDH1A2, PTGS2, VSIR, ARHGAP40, DENND2A, S100B, DGCR8, FCHSD1, LY6G6D, SLCO3A1, NAALADL1, ADRA1D, LUC7L, ATG4B, ACSF2, IGFBP5, HOXB2, LCAT, STARD4, ADA, THBS3, CDK10, AGAP5, ZNF185, CNTNAP3B, CAND2, SHISAL1, L3HYPDH, EYA4, SLIT3, MCC, ATXN7L2, FRMD6, SBSPON, COL23A1, MRNIP, CHRD, SH3PXD2A, USP2, DAB2IP, TRAF5, REC8, ADGRB1, NPIPB11, HR, FAM124A, CDK11A, NFKBIZ, DUS3L, RGL3, ADAM33, DLC1, PROK1, STOM, SLC16A2, C16orf89, ANXA8, PCBP4, AHI1, ST6GALNAC2, LCN10, LY6G5B, OGN, DUOX2, SHF, CLK1, ITGA5, SLC39A13, KCNE3, PDLIM7, FAM193B, MICU3, EMP3, EXOC3L4, NFATC4, TTLL3, SLC25A27, ARL4D, SMIM5, LUC7L3, CKM, PDZRN4, DES, ACCS, DIPK2B, GLDN, ZNF596, MTSS2, RABL2A, MYL9, FXYD6, TRNP1, CYP27A1, EMILIN1, RAPGEFL1, SYT8, DPYSL3, MST1, PIANP, LCNL1, LAMA5, CDC25B, CAV2, ARHGEF2, TRANK1, NID2, GNRH1, VAMP5, ACSS3, NTRK1, OBSCN, SCART1, CPAP, POLM, ZNF600, COL4A6, ENG, AOPEP, GSDMD, VWCE, HBA2, CYP3A5, TPCN2, NAV2, TSHZ3, S100A9, LIME1, EOGT, RHOBTB1, PARP3, ZEB2, ZYX, CYP4B1, PLCD4, GOLGA8N, KCNMA1, ABCA6, HSPB8, CACHD1, RAB9B, PLAGL1, SIX2, PRTFDC1, ANO9, PRICKLE2, CLCN6, ZBTB17, PALM3, SOX10, P2RX2, STAG3, TMEM132C, KDR, OSBPL3, MTMR11, RGN, ADAMTS1, POPDC2, PITPNM2, PLEKHH2, CDRT4, SALL4, NNAT, RUFY3, MSRB3, PAPLN, KANSL3, PLA2G6, ARHGEF19, CCDC17, SELENOM, TLR2, ZNF251, OXER1, SAPCD1, DSE, RBM38, SYNE1, DBNDD2, DGLUCY, NADSYN1, TNRC6A, RDH10, ELANE, CIBAR1, NTRK3, ZNF83, DYNLT2, DMD, NOSTRIN, PHYHIP, SCARF1, TRIM3, TBC1D3L, MT1A, NPIPA3, VAMP1, HNRNPH1, TCF7L1, CLMP, BNIPL, PKD1, TMEM88, CLEC1A, CPA6, AMIGO2, RNF152, RCN3, CSRP2, GPM6B, TNNC2, TRIB2, PBX4, SV2A, TNIK, HOXD10, PLAC9, C1QTNF1, TJAP1, NAB2, COL4A3, STAB1, PRPF40B, GPR35, GON4L, MSANTD2, RNPC3, PHF19, BEST1, MAP1B, RHOJ, PTN, HIC1, DLL1, NTF3, SORCS2, GATA5, PGA4, SMAD6, CRMP1, MEF2B, DLG4, IL18R1, SNPH, SCNN1B, KMT5C, PRCD, SCARA5, DDX3Y, NR1D1, OSBPL7, SPINT1, ANGPTL4, PLP2, TGM1, CES4A, RASA4, ETNK2, RNF175, ITGB4, HOXD11, SLC16A5, VIPR2, DNHD1, AOX1, ADAMTS10, RBP1, DCUN1D4, ARHGAP4, PHYHIPL, GRIK5, GLIS3, ST6GALNAC4, MAP3K12, KIFC3, NRXN3, REM1, PPP1R3F, CRYAB, TSC22D3, ITGB1BP2, SLC7A6, TCIRG1, ZNF423, FLT4, BOC, FOSL2, ADAMTS2, CSF3R, PPP1R18, ARK2C, GLT8D2, STAT2, TNFRSF10D, DPY19L2, ZNF219, SLC6A6, NAALAD2, YJU2B, SLC16A3, SPEG, CELF6, GABRE, LAMB1, CNN1, SCN4B, GGT6, LMO3, ASB2, TRPC1, XAF1, TCF21, ITIH4, CACNA1C, NCAM1, CYTL1, KCNAB1, DOP1A, CEACAM19, SUGP2, FN1, CALHM2, PLSCR4, MARVELD1, ENO2, LGALS1, RRAD, PLCH2, EYA1, SERPINB1, HMCN2, CLU, RAPGEF3, PLXNA2, ICA1L, ETS2, DENND4B, RIC3, TNXB, LMAN1L, TSNAXIP1, CD248, SAMD14, INTU, FAT2, COPZ2, LAMB2, GDF7, ALS2CL, TSLP, CSPG4, RBPMS, ITIH5, SCGB1A1, PRICKLE4, FHL1, LAMA4, MATN2, GBGT1, AMY2B, TRIP10, WIF1, NPIPB4, CAVIN1, CLDN11, PIP5KL1, SCNN1A, SALL3, SPRY2, MEIS1, PRKCA, FGD2, KRT23, GNAO1, CACNA1H, ATAD3C, LTB4R2, A4GALT, FBLN1, SERP2, RIN1, SNED1, GPT, GIPR, CCDC68, C1orf159, IL4R, CSDC2, GATM, INHA, GJC1, PABPC1L, EPAS1, FLNC, CAMK1G, EFEMP2, TUBE1, HSD17B3, ZBTB47, FADS2, NEIL1, COX4I2, CCK, KCNAB3, CCDC93, MXRA8, TBX19, SMTNL2, ABCA10, KNTC1, ENGASE, TTLL4, GAS6, AVIL, SYDE1, SEMA6D, PID1, PDPN, GTPBP2, DHX35, ADCY4, RSPO1, RCAN2, SH3PXD2B, PRAM1, ANKRD36, RTEL1, PPWD1, TCEAL7, CTF1, SERPINB5, COL1A1, SMC5, AKAP17A, NPEPL1, RASSF5, VWA5A, RBMS3, P2RX1, PCP4L1, CYP2D6, STK36, RSRP1, AKR1B1, TGM4, KANK2, CSTA, VIT, INAFM1, DMTF1, SGIP1, MAPK8IP3, GLI1, ASPA, MAPKBP1, KCNIP3, MXD3, BDKRB2, SLC38A5, GSTM5, VEGFA, FGF17, CEP95, TTC21A, CCDC8, NR4A1, GABBR1, NPIPB5, MFAP4, CHP2, TGFBR2, DONSON, AHDC1, TSPYL2, SEC61A2, UNC5B, STAC, FADS3, BRICD5, CFLAR, SPRR3, PINLYP, FHOD3, UCN2, PDE7B, SCGB3A1, SYNPO2, HS3ST3A1, SRPX, ARL10, PTPRU, TTC28, SYNGR1, NR2F1, TENT5B, CPLX3, CSF1, NYAP1, CYP2D7, MMP19, MAPK7, GPR161, FLT3LG, PAGE4, DMKN, CMYA5, MROH7, MYLK, PHYKPL, HOXB3, RBPMS2, TCEAL2, FLNA, RSKR, FGF2, BHMT2, KIFC2, ACVRL1, KRT14, SEMA6C, RAB3IL1, SRRM3, CAPN3, ARHGEF1, ZNF354B, ADGRD1, COL4A2, MINK1, FMO2, GSTP1, PDE4C, DOC2A, CENATAC, CYP4F22, ACOT11, FGR, COLQ, TSPOAP1, CCDC9B, COL21A1, SCARF2, WHRN, PPP1R14A, EPHA2, HBB, EPOR, ARHGEF40, TTC14, TMEM200B, RBP4, HOXD9, ARHGEF10L, KRT13, AKAP19, PLXND1, LRRC32, TEAD3, DDB2, LCN6, DBF4B, BBS5, GOLGA6L4, VIM, CCND2, LMBR1L, USF1, GGA3, NBPF26, WNT6, EZH1, CARTPT, DRC11, WNT2B, HSPB2, EHBP1L1, HECTD2, TNFRSF6B, NXF1, TRPC4, LRRC4B, NAA16, DST, KLHL29, NDRG4, FABP3, CLXN, SLC49A3, PGGHG, MT-ATP6, SLC2A9, PLIN5, ZFP36L1, HIF3A, SRD5A2, GJA4, CLEC2D, EXD3, GEM, BMP1, IL11RA, TAMALIN, INPP5D, FABP4, WDR27, AKR1C2, ABCA9, KLC1, CGB7, PNISR, TNNT3, AOC3, MYO15A, SOX13, CXXC1, SPACA6, CROCC, ABO, MTA1, MUSTN1, PPP1R1A, PLK2, TIMP4, TGFB3, ZMAT1, CCNL2, RNF207, CHST3, PRPF3, FAM219A, BMP5, GSDMB, MEIS2, RBM19, WDR59, LPAR1, ACTC1, DZIP1L, HYAL1, TPSAB1, G0S2, LPIN3, PGAP4, VAV3, AQP1, LAMB3, SFXN3, MICAL1, PITX1, IER5L, ARMCX4, RBM6, COL13A1, CDKN1C, TRIM29, TRIM17, USHBP1, TMEM259, ITGA10, LYNX1, PNN, WDR86, S100A8, MYO18A, GSTM4, CCDC14, LMOD1, CTIF, CRIP3, AGAP6, PDE1B, SLFN11, MDM4, MCAM, RBM5, BGLAP, DDR2, ADH1B, SMIM10L2B, DPYS, DDX17, WDR90, DNAJB5, ARHGAP23, COL9A1, NDRG2, U2AF1L4, RHOB, BMERB1, SERPINF2, MC1R, RPRM, PAN2, TEPSIN, ACIN1, TUBGCP6, DCN, IGF2, KIAA0513, TPSB2, PDE8A, C2orf92, RERG, FAM20A, AVPI1, COL6A1, C11orf96, FAM156A, APOBEC3D, STARD5, CD40, UBXN11, CORO2B, PLP1, FLRT3, MAFK, COL16A1, UNC13D, MMP14, SLC2A5, AGAP4, BCL6, C8orf88, KRABD3, SERPINA5, BEND5, TPCN1, PLGLB1, VXN, HBA1, BCO2, PTH1R, CLDN15, EHD2, ADAMTSL5, REG1A, ACTA2, MUS81, AGAP9, ARHGEF28, POU2AF3, REEP2, NHS, RNF212, PEAK1, TOX2, FLRT2, PDE4A, BRSK1, WFDC2, PRSS53, OGT, ELN, IGFBP6, FHL5, KIAA1614, ADGRB2, SPMIP5, GNB3, CFH, RASGRP2, KSR1, OSR1, EGFLAM, FTCD, INMT, ACADVL, GLIS2, TNS2, MICALL2, NECAB1, ZNF337, SP140L, RHEX, ANGPTL1, EFHC1, LHFPL2, HNRNPU, EPB41L3, LGI4, BEGAIN, CORO7, CCN5, IL17RE, TMEM63A, SLC26A6, FOXF2, ADHFE1, LRFN4, HAPLN2, SLFN13, CSAD, IQCJ-SCHIP1, IRAG1, PITPNM1, AKR1C1, B3GNT8, DENND3, PARP6, SYTL4, PLEKHG3, RASA4B, KRT4, ZNF90, MAP3K14, SERPING1, NGFR, TNS1, TBX4, SAMD4A, MRC2, SLC22A17, RRAS, GLI2, ARL17A, CABYR, GOLGA8B, TVP23A, ANKRD65, KIRREL1, GALNT15, DEFB1, PRRX2, QPRT, FAM162B, S100P, FGFR2, KRT17, RXRB, JAZF1, ADAMTS9, ABCA8, FYN, PPP1R3C, DOCK6, ALPK1, SAMD11, CFD, ATP1B2, ZNF169, PRIMA1, CAPRIN2, WDR19, DOK4, DAAM2, MAMLD1, MT-ND2, DAPL1, ULK1, STX16, UBAP1L, LDB2, CCR10, AGER, LZTR1, RIPK3, TNFRSF10B, ARHGAP10, COL4A5, SOX15, ADGRA2
